Paper: PMC7525308
Gene lists read by software from the paper's tables and supplementary files (Rummagene). Names were converted to human gene symbols, whatever the organism studied; row order is not kept.

Column: BMRI2020-7658230.nxml--Gene
Caption: obtained 18 genes with degree, betweenness, and eigenvector by taking the intersection (Figure 5(d), **Table 1**  Top 5% of candidate genes in the centrality analysisFN1MMP9CXCL8CD44MYCCXCL12TIMP1PTGS2SPP1APOBVCANICAM1CXCL1APOESTAT1KRASBGNC3
Genes (18): MYC, APOE, C3, KRAS, CXCL1, ICAM1, STAT1, CXCL12, APOB, CXCL8, PTGS2, MMP9, TIMP1, VCAN, SPP1, BGN, FN1, CD44
